Paper: PMC6231381
Source: Rummagene, which extracts columns of genes from supplementary tables. Genes are given as human symbols even where the study used another organism, and not in the table's order.

Column: JHE2018-2376317.nxml--Method
Caption: **Table 3**  Comparison of the proposed method with related workRGGCLSFCCMLFCDLIFC
Genes (5): C4A EDAR GC LIAS THPO
